Source: Rummagene, which extracts columns of genes from supplementary tables. Genes are given as human symbols even where the study used another organism, and not in the table's order.

Genes (1831): RGS12, NDUFB9, H6PD, SF3B6, RPL14, COMMD1, RNFT2, BBS12, TXNDC9, PPA1, SRI, UBE2C, TACC3, KCTD6, MFSD11, PPIB, PERP, RBM24, SSBP1, NDFIP2, CALD1, COPS9, PPIH, ABHD10, HERC2, NDUFS6, KCTD7, TCEAL9, PACSIN3, SNRPB2, PSMB3, RBM38, FUCA2, PGF, KITLG, PSMA1, DRAM1, BTG2, HIKESHI, HDDC2, RIC1, FSTL1, PYURF, STK17A, CD300LG, HMGB1, RPLP0, ARHGEF40, SFT2D1, ATP6V1D, COA1, USH1G, CPEB1, SAT1, SESN2, ABL2, ACTR6, SLCO3A1, ARHGAP42, SAPCD2, TSKS, SESN3, GLO1, ADRB2, IFI27L2, PRRG1, EDA2R, SUB1, COPS3, SPTBN4, SH3TC2, REV1, CCNG1, METTL5, PRDX3, NDUFAB1, CST3, ZPBP2, LAMC2, ORC1, LITAF, FABP7, CRYBA1, CRYBG2, MYCBP2, ZNF814, GPX1, RPL15, SLC35E2B, RWDD1, FBXL14, RGL1, PPM1D, ATRAID, PSMA5, WFIKKN2, CNN3, TCEAL8, WDR76, RNF213, ADM2, TOMM7, TMC5, RPL18, TRIB3, ZNF609, PARK7, GUCD1, RNF157, TMEM14A, LDAF1, ANAPC11, PIF1, RPL38, ZNF512B, PHPT1, TBX3, PRR18, ATXN1L, NUDT15, METTL4, ZNF229, TRIAP1, HPR, IGSF11, MRPL48, CRYZL1, PRELID3B, HOXD8, DKKL1, OTUD3, SLC5A12, TMEM106B, COG7, B4GALNT1, NOPCHAP1, B2M, MRPL54, DAD1, PTPN9, PID1, MTUS2, LAMTOR4, HMBOX1, SLC2A1, ATP5PD, COPZ2, ZFAND6, CSRP2, GGH, ZNHIT3, LHX1, RNF13, ATP5MF, ZFPL1, POLR1D, RET, NHERF1, SLC22A23, RPP25, AXIN1, NPY5R, DRP2, ELFN1, NDUFB5, SC5D, STN1, SYCE1L, TMT1A, TSEN15, CACNA1H, SYT4, UBE2N, SASS6, DRC3, ATP5MK, NSDHL, NUTF2, SMDT1, TIMM17A, COMMD6, S100A4, CHST11, UQCRQ, MRPL1, TAB3, ROMO1, FGL2, TNFRSF10B, CUEDC1, OXR1, TTPAL, ASB6, PIGF, ANKRD37, RPSA2, C6, TRIO, RAB9A, ZNF385A, RPS13, TMEM94, SLC30A1, RCN1, RPL18A, ANKRD11, ZNF587, CHAF1B, CACNG8, AGO3, CDC6, EIF3I, TRAPPC4, PRDM1, ATP5MG, ATP10B, ELFN2, C1D, EIF3E, FAM111B, MATN4, SERTAD1, C4A, E2F1, FAM193A, ELOC, ANAPC13, SCCPDH, PSMA2, CUEDC2, PATZ1, MSX2, N4BP1, COA6, LZTS3, RPL3, DMRTC1B, FKBP1B, ATP8B2, FGF2, ALKAL1, CHAF1A, UHRF1, CEP250, NR1I3, MRS2, INKA2, KLHDC8A, SLC22A12, EI24, TRNAU1AP, MYL6, PPP2R3C, NDUFS3, UBA52, ARL2, MEX3A, ABL1, PMF1, PDLIM1, ATP5ME, TIMM9, RPL7, FOCAD, ADH5, TVP23B, MRPL36, CYCS, SULT1B1, ATP5MC3, UQCC2, SPRING1, FAM168B, SLIRP, RYK, NDUFS4, MTNR1A, EIF3H, CBX2, GSKIP, GPC3, NHERF4, RACK1, IFI6, CRIPT, INO80, SDHAF2, SNED1, PRKX, DERA, BAHCC1, CECR2, LRRC7, PHLDB3, TLR3, PANK1, ROPN1B, C1orf50, SETBP1, CCNH, RHBDL3, P4HA1, NDUFB4, RNF19B, LVRN, PRDM13, C9orf72, YBX3, KIT, SOCS7, EBF3, POU2F1, ATP5PO, GEMIN6, BTF3L4, MRPL43, FDX1, KLHL21, F11R, SNRNP27, ATP5MC2, RPS11, LAMTOR5, CKS1B, HUNK, DPCD, EVI5, FBXW7, FAM221A, CACNA1B, CCT4, MAP3K4, POLB, KCNJ2, CNTROB, NXT1, SDC3, AMER3, GRK1, OCIAD1, SHISAL1, VWCE, UNC13A, CREBBP, SCOC, MPG, GHITM, TBX6, CALM2, LSR, MIMS2, DCX, RLN2, AP1S1, ASPNAT, PIP4K2C, MIDN, NINJ1, VPS53, SRSF8, SDCBP, COX5B, PSMA4, MRPL40, GSTP1, KCNC1, KLF7, TSACC, ZNF367, NDRG4, CLDN12, TMEM131L, TXNDC17, ACBD6, HMGN3, JTB, TIGAR, TYR, LYRM1, UQCRH, C9orf152, CEP120, MRPS33, BMP7, PSMD10, HMGN2, RPL21, NETO2, COA7, GADD45A, CROT, UQCRFS1, SETD1B, CALCRL, JAG1, ECHS1, RPL23, MYBPHL, UBB, APOBEC3F, NUDCD1, IDI1, MDM4, UXT, GTF2B, LRPAP1, ZNF586, PMS2, MXRA7, MFHAS1, KLF13, IER3, NYAP1, PSMA7, MN1, PCCB, NRL, HRAS, WDR37, SEM1, RBP4, TMCO1, FEN1, PHLDA3, DSC3, STRAP, LGR5, TAP1, SIVA1, ACER2, FBXL6, MDH1, SHLD1, PAG1, VSTM2A, CHMP5, ESPL1, DUSP14, RPS16, MARCHF4, MYCN, PCNP, ANGPTL5, PLOD2, TOP3B, GPR150, VDAC2, TRMT10C, RBIS, DLG3, IQSEC3, EEPD1, PPA2, RPL13A, LIG1, FAM229B, LDB1, NDUFB10, LOC102724594, TYMS, CD70, LPGAT1, HPDL, CDK5R1, NSL1, ELOVL7, VPS29, RPLP2, PQBP1, ESRRB, LYPLA1, PARP3, PHLDA1, TMEM179B, MAST2, PDIA4, DACT1, TRAK1, PRKCG, BRCA1, IGFBP4, PRRC2C, DNMT3B, SPARC, NUTM2G, DCTN3, DYNLL2, ZNF397, TMEM14B, NDUFA8, MAD2L1, IL22RA1, LRRC19, SDHD, MPC1, EIF4A2, DIRAS2, FER, BAK1, INSIG1, LTA4H, SERF1B, TBC1D8, LOXL1, ADAMTSL1, EEF1B2, CNIH4, KANK3, GAD2, HSBP1, CTTNBP2, ZNF445, PHYH, MCF2L2, JOSD1, HILPDA, CA12, DNAJC8, DOCK5, COPS5, ERH, EBF1, APOE, RHEB, EN2, LAPTM4B, MRPL45, FRG1, NUDT5, TMEM50B, SIX3, CHPT1, MYORG, E2F4, RPRD1A, GDF15, ASPM, EEF2K, PFDN1, RNASEH2C, LTAP1, CEBPG, SNX3, DNAJB4, SUCLG1, EBF4, TMEM141, PLGRKT, CPLX2, H2BC9, CLK1, NUTM2E, LRRC53, NSMCE2, KBTBD4, VN1R1, GOLGA3, NDUFA5, C13orf46, IKZF5, GPX7, FBXO2, PCNT, SLC35F6, GYG1, H3-3A, ANXA2, RNF144A, KCNA2, KIAA0232, CD58, GDF9, POLR2K, TUBGCP3, HIGD1A, RNF4, SAC3D1, COA4, DUSP26, MAMLD1, DNMT1, SLC67A2, SVBP, PLK2, BCHE, KCTD11, ING5, CRTC3, PSMD8, SNAPC1, H1-4, LURAP1, NEDD8, RPL11, CMSS1, ARPC3, CCDC126, GNG12, GFOD2, CCNJ, MYL5, RPS23, GABPB2, OST4, NCOA1, CDH10, KLHDC7B, NDUFAF2, MAFG, MDGA1, PANK2, SDHAF3, ATP5F1C, METRNL, ABCA1, PAQR8, TCF20, TRIP6, THOC7, ELAVL3, SRGAP1, MLLT11, CEP55, TRAF4, PRCP, TAS1R3, PCDH9, RPS17, KRCC1, CELF5, SLC25A3, CD63, MRPL49, GLRX3, COPS4, PLEKHM3, MT-ND2, CHN2, TSTD1, RNF2, ZFP14, PARD6A, SELENOH, FDXR, CAPZA1, CCNDBP1, HINT1, ERGIC3, SELENOK, TRPC4, EMC4, TRAPPC13, ZNF689, GCNT1, ACAT2, UAP1L1, GOLT1A, EXOC6B, SEC11C, MCTS1, ERCC1, SYF2, SYN3, ANKRD39, PTPRN2, DOK4, C1QBP, SARM1, NPC2, TMA7, PRSS57, TMEM68, RPAIN, NCK1, GTF3A, IFT52, ZNF226, DOCK3, RPL8, PTGFRN, NSA2, LRRC4, ZBTB24, CLDN1, BCL11B, HEBP1, KIAA0753, ZNF79, H3C8, BSN, SLITRK2, TP53INP1, TBC1D20, GLIS3, GTSE1, PRDX2, FAM216A, TTC23, TMEM256, MRPL39, PAQR4, UNC13C, TRIM22, SNCA, H2AC6, PTPRH, SELENOF, PFDN4, MGST3, ADGRG2, GP1BA, GRIN2B, TMEM258, HPF1, PTS, NIPSNAP3A, ATP2B2, TEK, SRPRB, MRPL41, SNRPG, DCP1B, PKHD1, LAYN, STX8, EIF1AX, CETN3, METTL9, TMEM14C, GOLGA7, ZHX3, ERAP1, GPRIN3, CDKN1C, PGBD5, IGBP1, TUB, NKX1-2, UQCRHL, EAPP, AHRR, PPP1R18, EID1, SNAI1, RPS25, TCEAL7, NDUFC2, ZNF8, TRAF3, GRHL3, AMZ1, IFITM1, MDK, H2AZ1, DCPH1, ASCC3, TNFRSF8, KIF21B, PHKA2, ARMC10, PPIA, CDH8, FLNC, SOD1, ART5, PPT1, RWDD2B, CMC1, BRD1, NDUFB2, ZNF654, GABRG3, KCNJ9, NDUFAF3, PPM1K, KIF23, SESN1, SCRN2, RPS9, PSTPIP2, SH3BGRL, GUCY2D, NATD1, PPIP5K1, EIF2D, ATF1, NXPH3, CD302, NRROS, CDKN1A, CBX4, BAG1, CGRRF1, RPS12, ZNF285, ZBTB37, BHLHE22, PHF19, EPPIN, SERPINB6, EPHA4, COL4A1, CIMAP3, TMEM45A, ANKRA2, SNRPB, HSPE1, BBC3, DCTN6, TMEM38B, AGAP1, TRMT6, KLHL1, NOP10, PPP1CB, COPS8, PDZRN4, ZNF652, TANC2, ATP5MJ, PFDN2, PHC1, ZNF385D, NDUFS8, RAD54L, SRP14, TM2D1, AGO4, TMEM128, CLIP1, LY6E, RPS14, RBM3, COA3, UBE2E3, DCHS1, GEMIN2, RPS4X, RPL26L1, PCDHAC2, CEP104, PILRB, CHRNA4, SGPP1, TUBB3, RPL4, MYL12A, HERC1, NDUFA3, RAP2B, CPT1A, GJC2, CCDC85C, MTCL3, STXBP2, SBK1, STX19, CDK5, ANXA4, UBE2B, COL9A2, CIAO2B, TNRC18, ASB2, FAM162A, PHOX2B, AKR1C1, PLEKHF1, ALAD, SNX6, VIM, POLR2L, C1GALT1C1, PEX26, MTCH2, BUD31, H4C12, AQP4, BBS10, ZNHIT1, MAPK15, TOMM22, LTBP2, ANKS1A, FGFR3, ZNF48, EIF2B3, RABGGTB, MYO10, RPL34, COL4A6, COX7C, RPS7, LSM14B, SCRG1, CCNC, NPIPA1, RGMB, CSF2RA, REEP5, RPL36, VHL, OCIAD2, EIF3K, CISD2, ZNF710, MCM6, TGIF1, ABHD4, MRPS23, IER5, DYTN, MTMR3, RTRAF, MRPL11, STC2, MTSS1, RACGAP1, ARHGEF26, TRUB1, CYP2B6, BET1, LSM2, ELOB, SEC61G, STAU2, CENPW, ITM2B, PLXNA1, UFD1, SLC12A8, C1QTNF7, EPHA2, MTHFD2, RCHY1, XPC, CCN2, COL18A1, AFMID, OXSM, CAMLG, CAPN15, TRAPPC5, ZNF33A, SMIM20, LYRM4, HOMEZ, TRIM32, LSM3, COX5A, MNAT1, RPS19, PSMC6, AZGP1, TMEM160, NDUFAF8, KLHL18, CETN2, SLC25A17, KBTBD3, RNF7, MRPL51, YWHAQ, RPS27L, MARK3, DST, RRAD, EIF4A1, CCNB1, NTRK3, CENPF, S100A6, SDF2, MGME1, RPL12, RPS27A, BCAS2, RPL39, TRAPPC6B, MIX23, BORCS8-MEF2B, METTL8, ARL16, ARPC5, ATP5PF, CDCA8, JAK2, CSPG4, NENF, RPS3A, FOXI3, RAB4A, HADH, ZNF740, ADCY1, RPS21, CUX2, NUDT2, MLF1, AGA, COX4I1, MUS81, HORMAD2, WWC1, SF3B5, TNRC6A, CD9, ISCU, C14orf119, SUMO2, STAG3, ZNF627, TRIM41, HSPA13, CDH20, PCDH8, ZNF549, PLK1, ELL2, SEMA4C, ZNF618, ISCA2, NDUFA12, FOXJ3, BEX3, RPL27A, STMN1, MRPL33, SINHCAF, CDK6, GMNN, SLC32A1, ACTN1, PLG, SETD2, ATG5, FANCC, OLA1, TFAP2A, PMAIP1, CPXM1, MED30, RPS26, NDUFB11, PRKG1, ORC4, PAQR7, HNRNPCL1, BAX, SELENOT, LONRF2, FST, RPS3, MMP14, RHOH, SMIM30, RPL28, UNC5B, RSL24D1, NUP37, CDC20, S100A2, KIAA0513, RPS8, NFU1, TNFRSF10D, CACYBP, AK3, TSPAN11, CEP85L, ZNRD2, RPL10, ZNF157, MIDEAS, C3orf49, SLFN12, EIF3M, JRK, COL6A5, KLHL29, ATP9B, ANKRD33B, PLAAT1, LMNA, TTC3, FUNDC2, HSDL2, TPT1, GFOD1, FOXP1, ZCCHC14, ZFAND1, PIDD1, ZZEF1, RPL35A, H2BC5, LOXL3, BACH2, ARID1A, DIDO1, RHOA, BRD10, NADSYN1, CYSTM1, KIF3B, ATP6V0B, KNOP1, FOXP2, ASTN2, TNFRSF10C, NOL9, CORO2B, PDXDC1, DVL3, RPS15A, PCMT1, HSPA4L, HS6ST3, FBL, MED21, PUS7L, RPL6, RPL37A, LRP10, AIG1, EXOSC1, RPL37, TPI1, ZNF543, GLMN, ATP5PB, LMTK2, CPQ, SLC23A2, CLSPN, ARL10, LCN9, PRKRA, RAP1B, TBC1D2B, CRYZ, LIF, DGCR8, C21orf91, POMP, BNIP3L, RRS1, TMEM64, DPM1, EMG1, SCHIP1, LZTS1, TRH, SCML1, TWF1, PRDM4, TSPOAP1, CGB7, ARHGAP1, RPP25L, TAF1B, ADI1, RPL7A, KCNB1, NDUFB7, LGALS1, SLC25A5, LAMTOR2, SOX13, NDUFB1, HLA-C, RPS2, VBP1, MMD, COMMD10, DHRS3, NUP62, MRPL14, APOBEC3C, TAF9, PCDH1, ATP5IF1, DNAH14, DNAJC5, STK35, GFPT2, HSD17B7, ANKRD52, AP3S1, PSAT1, TNIK, BLTP1, PFDN5, POU5F1B, TSSK6, GJC1, CSF1, ATP6AP2, STARD13, GNAI3, DDB2, GPN1, RBM28, TNIP2, NHP2, DCN, APLNR, CKS2, COQ4, SLC24A5, PSMG2, NDUFB3, BEND4, ACBD5, CDKN2C, NDUFB6, CCDC90B, ARL6IP5, CAMK1D, PZP, EEF1E1, PLCXD1, SH2D7, ATP6V0E1, ARL3, PDCD10, TRMT112, RPL35, MYOM1, BRK1, BLOC1S2, RAB33A, C3orf70, DCLK2, DNAJB9, CHST1, SELENOW, YPEL5, SELENOM, TSPAN6, FDFT1, GNL3L, MPRIP, CMPK1, PRKAB2, CIMIP5, GPN3, C12orf57, CYFIP2, C6orf89, VAMP5, LRP4, ZNF623, MTTP, PMP22, ADAMTS1, ZNF783, GINS3, ZCCHC17, AICDA, BCOR, MORC2, EGLN3, EXT2, RETSAT, PRMT1, E2F7, PSRC1, AUTS2, PPP1CC, LRIG2, RIMS4, GAD1, HMGXB3, TFDP2, DYNLT2B, NRP2, PHLDB2, SYNGAP1, LRRC58, PSMD14, GRK3, HMGCL, RASGEF1B, MAP4K1, GLI2, TMOD2, LRATD2, SPTSSA, ARHGAP21, RIDA, MYL12B, SAXO5, CENPE, CFAP90, FAM124A, TMEM126B, MINDY2, PBDC1, RPS6KA1, APOO, AIMP1, RAN, FABP5, ANAPC10, MICOS13, TYRO3, EDIL3, SCN4B, NXT2, EDDM13, ACTA2, SRA1, NLRP8, TMEM208, KIF4A, KCTD15, NAP1L1, TAF11, CABYR, RPL5, CDCA7, DSTN, TM9SF1, TMSB4X, SIAH3, RPH3AL, USP2, BUB3, VDAC3, OSCP1, FHOD3, AKR7A3, MAT2A, NDUFB8, ESD, PTRHD1, NT5DC3, TTC33, FOXRED2, ARL4A, TIMM8B, TNFSF13, RPS18, POLR2H, HMGN4, EEF1A1, PLTP, CD99, TANC1, PTGES3, PLK3, NFIB, CIAO2A, CFL2, COL8A2, RPL30, TRIM66, NXPE3, NEFL, RNF215, KGD4, TATDN1, BTF3, CBFA2T3, TMEM178B, ACSBG2, MCM3, KPNA1, MZT2B, DPM3, MAL2, NCCRP1, SRP9, LMBR1, PSME1, OSR1, GSTO1, KCNMA1, RAB11FIP3, SYT2, DCUN1D2, GAMT, MEST, ANXA5, ADRA1A, CAMKK2, INPP5D, SLC25A33, DTWD1, PLXNB2, RPS29, METTL2B, CYBRD1, DAPK2, SMIM10L2A, WBP2NL, MCM10, EIF1, NACA, ZNF561, METTL18, PARN, FAM156A, GPN2, PEX2, PIGK, UBTD1, COQ8A, TP53BP2, CNOT8, PTGDS, UQCRB, FZD6, NLN, SPATA7, INO80D, DMAC1, RAI1, E2F8, MAVS, SSR2, RANBP1, PML, CLNS1A, RPL26, TIMP1, BTG1, CYP26B1, RHOC, PHB1, C19orf53, KMT2D, CNKSR3, TIPE1, ZFTA, FGD4, CSE1L, BCL3, PTPRM, FBXO22, RRM2B, RIMS3, PREX1, TMTC3, CDK12, MRPL13, C11orf58, UBR7, CHCHD2, PDZD11, RPL9, MANF, RPS27, SCARF2, EIF3F, COX7A2, GRM1, RAB3IL1, GREB1L, MRPS15, NDUFA6, BOD1, SCN3B, ZNF592, PSD, NME1, LRRC14, RPL29, CCDC110, NME4, MRPL47, TLE1, COPS2, STARD3NL, ARHGEF39, UBASH3B, XBP1, PARD6G, FAU, SPCS2, WDR17, ARRDC1, PHB2, RPS5, DBF4B, RPL24, NAA20, UBTF, ZFP36L1, SGSM2, SPR, RORA, E2F2, PACC1, NDUFA1, SAT2, RPL27, OSTM1, COPB1, ABHD12B, RCN2, FHIP1A, ZBTB21, CALN1, MMP24OS, ZNF605, BORA, PPIL1, DRAM2, RPL41, CHD3, ZNF585B, GPR161, UBL5, ARRDC3, TECPR2, ABHD2, LEP, HRK, GRIK3, KIF18A, RGS20, PSMA3, LSM5, SPRED2, HECTD4, ATP6V1G1, COX6B1, GLYR1, SERF2, OPA3, TCEAL1, TMED7, DSCAM, ZNF721, OR5K1, NPM1, NTPCR, MYL11, INSIG2, BTG3, DPY30, TEX2, SPATA13, ENY2, PAIP2, STK38L, TOMM20, CRABP2, FBXL16, MOSPD1, LRRTM2, GRIA1, RPL17, CAPZA2, VAV3, TOX3, CYC1, PSMB4, MMP2, PLOD1, ARL14EP, TULP4, MOB4, RPL19, SNRPD1, DDX51, CACNA1A, SMYD2, CMBL, GSTA1, C14orf132, MRPL3, DYNLL1, COX14, PSMB1, COXFA4, UFC1, KCTD20, UQCRC2, TMSB10, ILF2, PJA1, ATE1, ANKRD46, HNRNPC, TBCA, FOXS1, CCDC22, MDM2, AKR1A1, IQCE, ADK, SDR9C7, DMRTA1, MORN2, RPL22, BRMS1L, NDUFA11, ZSCAN25, ERLEC1, C1orf159, SAMTOR, RPP40, TMSB15A, FBLN2, RBFOX2, RPL36AL, GSE1, COQ5, C5orf15, HTR1B, ZNF558, ZNF608, MMADHC, UBE2Q2, RPL13, RPL31, PCDHA13, RNF181, UROD, TOB1, LDHB, ADM, CPSF4L, ZMIZ1, NSRP1, TP53I3, NOX5, CYB5A, RPL23A, THYN1, TMEM101, CA8, ZMAT3, TOM1L1, MRPL58, NCOA6, BTBD10, COX6C, FOSL1, PYGL, THRA, WNT1, SDC1, HMGXB4, SPHKAP, ZNF713, ABLIM3, QRICH2, BIN3, PRDX6, IFT43, ZNF793, PNRC1, SDHAF4, OSTC, SCP2, EPPK1, COX6A1, MTFR1, NTN1, GAS2L3, CLEC4G, COX11, TRA2A, GTF2A2, CLCN6, KIF3C, HLA-B, SPATA18, MICA, MAT2B, CCNB1IP1, BORCS7, SUMO1, STARD4, YAE1, ZNF32, PRDX4, RPSA, SNRPF, STRBP, SKIC8, GTF2F2, SKOR1, SERTAD2, TXN, RPLP1, AEN, ARHGEF11, CLDND1, PDGFC, ATP5F1E, DBI, PDK1, C3orf38, PCNA, SLC30A10, RAD51C, GPM6B, DTD1, SNRPE, CBX6, RPS24, TEX9, CHST5, ACADL, SRCAP, GFRA1, HOOK3, TRIP10, SPCS1, RSPO2, ZNF703, TRIM56, PSPH, EFR3B, PER3, ZKSCAN2, TRAM1, PIK3R3, RBP1, HMCN2, PPIE, TK1, RPS15, AXL, RPS6, COL1A1, GRIP1, CWC15, ORC2, TAOK2, CCDC167, PLCXD3, ETV5, RPL10A, SPTBN2, FOXM1, TIMM10, IKBIP, ARHGEF10L, MSMO1, SPRTN, CXCR4, BEND3, NDUFS5, ZHX1, ATP5F1A, RPS20, PLEKHG2, ANKRD16, MRPL27, LSM7, CNBP, RFK, RAPGEF5, SKP1, COX7B, RPS28, TRIM72, COX7A2L, STEAP3, SAP18, GABARAPL2, ISOC1, TBL1X, AHCY, DNAJC12, RAB1A, ZNF277, PTGER3, HMGA2, RDH13, DRG1, RBX1, PPRC1, CDIP1, MKI67, CENPH, URB2, HHIPL2, ABAT, LRRC17, NDUFA2, DMBX1, SUSD6, KCNN4, PMPCB, POGK, INAFM1, RABGGTA, IFT20, ADA, RHBDL2, PLEKHF2, PCDHGA11, SNRPD2, STOML2, MORC4, YAF2, CORT, FAS, TPRG1, TNFSF9, OTX2, DYNLT1, SSR4, HS6ST1, CD86, SLC35G2, RPL32, TAL2, SVIP, ISCA1, GET1, POLH, SACK1D, FOXJ2, HES1, UBC, SMIM8, ATAD5, HABP4, HCFC1, PCDH10, ANXA11, ARHGAP35, ACKR2
Column: mmc3.xlsx-D56_2Gy_6h-gene_name

Genes (1435): SEMA4D, ANKRD6, USP54, NAGK, TP53I3, GINS2, IQGAP3, TMT1A, B4GALT1, PARD3, FAM161A, KLHL25, HS3ST3B1, TMEM63A, WNT2B, MDM2, TEKT1, EPHA2, GABRA3, DTL, MAT2A, CLSTN2, YIF1A, RGS6, DLK1, CYP26C1, ARFGAP1, SUSD6, ACACA, TICRR, FEN1, KITLG, EML1, PTPRO, C1orf216, LGR5, CCDC126, CKAP5, PCP4L1, ENC1, POU2F1, NXPH1, PCSK1, IP6K2, CBR1, JSRP1, B3GNT8, PRKAG1, RPS19, HELLS, LMX1B, PCSK2, PDE1B, ECT2, PGM2L1, PDCD6, SIMC1, HSPA4L, ZMAT3, RPS16, TYRO3, IFT43, MYH10, LMX1A, KCNC2, MYRIP, ENHO, OAZ1, PCDH18, KIF20A, SACK1D, HMGB2, MIB2, RORA, ATG4B, PBK, CENPM, EXOSC4, C21orf58, ZEB1, PHGDH, BBC3, MRPL49, CIB1, NCAPD2, SPC25, BLOC1S2, VPS18, GSN, DUSP5, GEN1, KIF23, GLI1, ZFHX4, COX6B1, PCDH11X, MAMLD1, ARHGAP25, ADAMTS19, SLC16A3, RBM6, SLC30A1, PBX4, CBLN4, CDH6, SRSF4, ASCC3, NEDD9, SLC4A11, RECQL4, KIF24, NIT1, MYBL2, MRPS7, TMEM68, GINS4, KLHL13, TCF7L1, RNF152, ASTN1, PDE3B, KIFC1, SMAD3, C3orf38, GAMT, BMAL1, FBN2, JPT2, SPARCL1, TBL1X, TSHZ1, MTAP, NEFM, MIS18BP1, WDR76, DBF4, COX7A2, CENPH, ASF1B, LRRCC1, RPS15A, RALYL, FDXR, ZNF211, HDAC9, SAE1, TOP2A, GNG4, FIRRM, CHEK2, NXPH2, FAT4, LAMA2, NDC80, GPX1, NEMP1, NTPCR, PXMP2, E2F8, SMC2, ZNG1F, DHFR, ORC1, SIL1, SACK1F, SLC16A10, RPL41, NTNG1, POLH, E2F7, ANP32B, MAL2, BRCA2, TES, PDGFD, OLFM3, AFF1, FASTKD5, CD5, ZNF527, EPB41L2, XPO1, WNT3A, RAG1, HAP1, CEP152, EZH2, JAGN1, GINS1, SPPL2C, CCNG1, NUP205, TGIF2, FN1, DNMT1, MSRB1, DEF8, RPL27A, CHMP6, PTPN14, TRAPPC6A, NKD1, TENT5A, PCLAF, MLC1, ADAMTS12, SOX6, AHRR, JUNB, SLC12A8, TPX2, MAEL, DDIT4, SMC3, ASIC2, DDB2, SLC6A17, TCF19, ICAM1, CKAP2L, GRIP2, SLC38A4, IRS4, CNTN1, AUNIP, MMP14, PHLDA1, REEP2, UBASH3B, CDON, TNFSF9, CDH8, SOCS3, CREB3L2, MAP3K19, JAZF1, INPP5D, FSTL4, RPS9, DNAJB5, NOTCH3, EME1, NEUROG3, CEP55, CIP2A, RRM1, FAM117A, CALN1, TPM1, ABCD1, SAT1, PPM1L, ZFPM2, FGF19, CDCA8, CAPG, MCM3, TONSL, MCM10, AURKA, BCAS2, HOXB3, GTF2B, CDT1, CDC20, FSAF1, NHS, CTNNAL1, POU3F1, FBXL15, FADD, GYG1, ARL4A, TSPYL2, AP1S1, TK1, APH1B, KLHL35, CYFIP1, SFRP2, SCMH1, CFAP20, CDKN2C, RDH10, EMP2, SLC1A7, ZNF561, PTP4A1, PTN, ZNF35, SLC35F4, ZNF79, PKN3, DZIP1L, DUSP14, UTRN, CRYZL1, PMFBP1, OLIG1, PIMREG, DGCR8, MLN, STARD4, SLC24A3, ELMO3, CHMP2B, IL11RA, ACSL6, HJURP, MYBL1, FNIP2, PHPT1, F11R, NDUFAF1, MTX1, RBM38, INCENP, TUSC1, LHX9, NME1, SHOX2, DUSP6, PALM3, POLA2, TEDC1, WDHD1, ONECUT2, FHOD3, SMC6, ZMAT4, MRPL41, PATL1, MRPS17, TSHZ2, FAM162A, MYDGF, RELN, IPO5, COLEC12, ORC6, ASCL5, AFAP1L2, TUBA1B, LMNTD2, RIPOR2, PRSS53, SURF1, PAK1IP1, BMF, PGM5, CAPRIN2, COL18A1, TDG, COA8, CCNB2, CENPS-CORT, ICAM5, UBR7, NR2F2, RPA1, MELK, ADAMTS8, ACTA2, KIF4A, COL5A1, GPHRB, HOXB2, ANGPT2, RPL39, SP8, TPBG, SPATA18, SCD, UBA3, GLI3, HNRNPD, FBXL7, KIRREL2, RAD51C, CDIP1, SFRP1, EPS8L2, SIGIRR, NLGN1, CD82, MND1, PGF, CLEC2A, SLC5A3, NRG1, GRIK1, TRIM5, NID2, KCNC1, CDK2, CFAP61, FIBCD1, VSIG10, SGK2, FTCD, FARP1, GAL3ST4, RAB3B, CAMK1G, MYB, CNTRL, OPRK1, MCM7, SPOCK1, LIX1, TUBA4A, SYT17, PPP6R2, TACC3, CNTLN, DCP1B, TRIM68, FRMD5, NCAPH, NKAIN2, NADSYN1, FOSB, PEG3, ZNF367, ANO6, TMEM150B, DDX5, UNG, RTKN2, CFAP300, BCL11B, SLC7A8, CEP85L, COPS9, VSNL1, CCDC102B, ATAD3B, NAA20, POLB, INAVA, DNTTIP1, ATAD5, EGFL6, GLI2, C20orf204, CMBL, HIGD1A, SYT2, ACAD11, H1-0, CDC7, NECAP2, RING1, DSCC1, INSIG1, SP1, MDC1, NTN1, DAD1, DKK1, LRATD2, CHRDL1, NOTCH2, TEAD4, FERMT1, IL17RD, SKA3, SALL1, OTX2, MAB21L2, NDUFS5, BUB1B, CIT, FANCA, NDUFAF8, LCN9, GALNT5, ISCU, C12orf57, MSH2, SPC24, SEMA5A, SRSF8, HRAS, PKP4, TIGAR, ARID5A, CDK1, RGL1, CHAC1, ACBD6, PSMB3, ZFP36L2, POU3F2, TMEM138, KPNA1, DBF4B, WNT7A, KIF18B, MAGEH1, CCS, NWD2, MAP3K5, SLC17A6, RETSAT, PCSK5, BARHL2, TSPO, RUMY2, C2, SLC6A2, RRM2, ARGLU1, XRCC2, ARHGAP19, DONSON, CD70, DCBLD2, C7orf78, PPM1D, RAB34, ARHGAP11A, SBF2, NCAPD3, POC1A, PACSIN3, MTFR2, CDCA5, GLRX3, PRKAB1, SLC26A6, C18orf54, SLC16A9, C6orf52, TENM4, RASA3, MFSD2A, PTGFR, METTL22, CMTM4, FBXO22, TMPO, ATP6V0B, XPC, CEP135, ALKBH6, CA12, DNAL4, NUP210, MRPL55, LIFR, PBX2, SMC4, AR, UNC5A, H1-2, PARP1, ESCO2, CHEK1, BTBD19, MAML1, RBM47, TP53, CLMN, LRRTM1, POLD3, LURAP1L, GTSE1, SRRD, METRNL, CRTAC1, FASN, MCM8, WNT5A, PM20D2, GTF2IRD2, DGCR6, SERPINE1, STYK1, CHAF1A, PROM1, TIMM21, RMI2, LGALS3, IGF2BP1, PRR36, PTX4, CENPU, NELL2, TRMT112, NTS, PRKX, GRIA1, PI15, BRIP1, TSNAX, OSCP1, CCDC90B, TNFAIP8, RPL9, ABCC4, LMNB1, ASIC4, RHD, DLGAP1, KIF20B, RERE, PAPPA, ETS2, NFE2L2, FOS, ECHDC3, CXXC4, ZNF692, PIGH, MASTL, RACGAP1, RMI1, MICOS13, SNRPN, HNRNPA3, SPATA17, LMNB2, UBTD1, CYFIP2, UBE2G2, HAUS4, MYBPHL, ATF3, MYRF, ZSCAN5C, SP2, DEPDC1, LYRM9, CBLN1, PCDH19, NAT9, ALKBH3, DNASE1L2, CDC25A, NUPR1, CROT, KAT7, TMEM14C, RPS27L, ADCY2, NFIA, PHOX2A, CCDC78, COQ8A, ALG2, SESN1, CDCA7L, ETV4, UBA6, SYN2, MMP9, GRM8, PCSK7, CNEP1R1, TRAPPC1, C1orf35, WASF2, CDC25C, ZFP36L1, POLQ, SETBP1, CSTF3, FOSL2, PYY, CKAP2, NDE1, WASF1, ZNF730, GBX2, SERTAD1, BBS4, CAMK2N1, CBX5, UHRF2, CSF1, DLGAP5, PPA2, LDLRAD3, DAPK3, MAP3K20, MRPS23, MKI67, KIAA1217, NCAPG, GHR, EHBP1L1, SPMIP2, TSPAN11, C19orf53, UNC5D, COX5B, CYP27C1, MTF2, LOC102724428, LAMB1, MCM2, TANC1, ANOS1, TMSB4X, FADS3, HS2ST1, HSDL2, FLT4, LHX5, GINS3, SLC32A1, PLK3, RAD54L, GRAMD1B, NKAIN4, FBXO5, GPR50, MYOZ2, OPN3, DSG2, XYLT1, DNAJC9, CENPK, CRH, HEG1, ZNRD2, TMEM132C, SORCS1, ICOSLG, GBX1, KIF15, TMEM123, SAR1B, GNAO1, GPC3, SLC8A1, DCC, KIF2C, RPS3A, LINGO2, CKS1B, BCAR3, COL9A1, C1orf198, PRKCB, TMEM120B, KIRREL1, ANKRD33B, TMCC3, FBN1, MYL12A, SP9, GXYLT2, SDF2, E2F3, TBCC, EXOSC1, PTBP1, CCDC33, BRI3BP, RBM5, FILIP1, HEXD, APBA1, CEL, SLC15A3, SLITRK5, CAD, BST1, SLC16A2, ANLN, ATAD2, ZNF613, SMAD9, PLSCR4, DIAPH3, LRATD1, HMGN5, CIAO2B, SKA1, BAX, CEP128, IGF2BP3, SHISA6, TIMELESS, FBXW7, PLXNC1, SOCS1, MIMS2, GADD45B, RRM2B, SPAG5, SH3BGR, NSMCE3, CYB5R1, GFRA2, NDUFA1, SCARA3, HMMR, ADA, LRP1B, ZC3H12B, PLK4, ERCC3, STXBP6, CDK7, VAT1, RPL27, FOXM1, NDUFA2, PCDH10, KIF22, SPRYD4, IGFALS, MCM6, BNC2, PLK1, ANKUB1, PIGBOS1, E2F2, PNN, NRN1, SYT7, PRPF8, MRPS18C, PLXDC1, GADD45A, CPSF4, MFAP2, FKBP2, CENPN, SESN2, HMGA2, SPSB4, PIDD1, LSM11, RCC1, DRD2, DNA2, LAMTOR2, DSP, PUS7, PELO, FAM120C, HS3ST4, NDRG4, HDDC3, EGR1, USP49, ASPM, DOK5, EMILIN3, TMEM250, SLC1A2, VWA3A, LIF, AMOTL1, SYNE2, FSTL1, COX6A1, SRSF12, SEMA3C, FTL, ATG101, PGPEP1, SAC3D1, PTPRE, DPYSL5, CDCA2, CECR2, CEP76, USP53, OTX1, RDM1, C11orf97, FAM111B, CENPO, CACFD1, MAD2L1BP, CRBN, IL3RA, CEP85, BUB1, SCML2, ELOVL5, ZNF333, SPON1, STAT3, IER5, RHOBTB3, DUSP1, RAB1A, PCDH7, RNF181, PTCHD4, SLC7A2, ATXN2L, SCPEP1, MGAT4A, COQ10B, PLK2, MCTP2, SMAGP, GBE1, EPB41L4A, DCAF7, ROMO1, ADORA2B, COX17, SNTB2, ANKRA2, FAM227B, TRAF4, H2BC13, IL13RA1, JADE1, CRISPLD1, DHCR24, TRIM22, CYP4X1, SPRY2, PAX6, SSTR1, GDF15, TNFRSF12A, TENT5B, AEN, ERC1, TAFA4, NPAS4, VRK1, FBLN7, CHAF1B, SYTL2, CDK5RAP2, NEIL3, NASP, ELOVL3, GABBR2, CLDN19, CELF4, RBBP8, TANC2, FGFR2, NLGN4X, DSC3, CLSPN, CCDC34, TBL1XR1, FABP7, PRKDC, NAPRT, POGLUT3, KCTD8, TNFRSF10D, TIGIT, RFTN1, GLTP, BRCA1, HMGN2, GAS6, MRC2, HRK, PDE1C, ZNF704, CLIP3, MED19, CALCOCO1, MAP2K6, PSMG3, NUSAP1, LDB2, ITGA6, RAD51B, DUT, OLIG2, HLA-C, FBLN2, UTP3, ZGRF1, LYRM1, HNRNPL, TMEM14A, GNG13, DNMBP, TRAF6, PIPOX, HES2, ARMC12, CENPE, LMO3, STIL, PGGHG, MAGEL2, DENND11, TMEM115, PKMYT1, DRC1, BRINP1, TMEM50B, ANO2, ATP6V0E1, MAB21L1, H2AZ2, UROD, NSD2, ERAP1, SIRPA, SUPT16H, MTHFD1, FBLN1, RTL8B, SRSF1, FANCI, BCAM, EFNA5, SLC19A3, RHOC, CCNC, CASTOR1, GALNT12, DUSP26, GUK1, SNX30, KMT5C, PODXL, LDLR, SLC29A1, EXO1, TFPI2, PRKACB, LMBR1L, ERO1B, WDR62, H2AX, PTTG1, PHOX2B, TCF7, ENTPD2, RHOB, COA4, GABRG3, SQSTM1, E2F1, FOSL1, TSEN34, PFDN5, SEMA6D, CDC16, ZNF658, MYO1F, TFAP4, NDC1, FANCB, RNF13, TET1, TENM3, MCM5, GLB1L2, TFAP2D, PLOD2, HLA-B, PDK1, SGO1, PHLDA3, MPC1, CAAP1, KLHL29, POU2F2, AMPH, MCAM, RGS16, FGF2, PAX7, RNF113A, AFF2, NR4A2, NCOA6, ISCA2, PTCH1, TRIB3, MARCHF7, JMJD4, TAC3, CYP46A1, RAD51AP1, CRELD2, SRA1, PSD3, GRIN3A, DNAJB2, NPRL2, ZWINT, PLIN2, VAX2, CAT, IKZF4, SLF1, WDR35, S100A6, SCN4B, NUP155, RELB, CCN2, TENM1, ADAMTS2, HNRNPA2B1, PSMD13, DRAM1, CASP9, OSBPL6, OIP5, BAZ1B, FZD2, TRIL, DDX28, ANAPC4, NDFIP2, TCF7L2, AMZ2, KCNN4, TOB1, TAP1, CD9, MED10, BLM, UHRF1, RPL24, FREM2, DLC1, PACS1, GRIN2A, TRIAP1, PSMC3IP, CDKN1A, DOK6, BHLHE40, SUV39H1, CDC6, BTG3, LSM10, RHBDL3, KANK3, SLC15A5, NCAM1, PCDHGA10, COL2A1, LMNA, EAPP, NFATC3, TP53INP1, SMC1A, SELENOM, RORB, GCNT2, HDHD3, RAP2B, NEFL, DDX11, SCUBE2, RRAD, ANP32E, INPP1, MYL6, UGT8, RSPO3, AXIN2, VEGFC, MTMR14, PTPRT, TM6SF1, CDCA4, NNAT, COLGALT2, SLIT3, NR1H3, LIN7B, NAT16, POMGNT1, DNAJC28, XK, FZD1, GREB1, CENPC, STK26, SLC7A3, KANK2, TM7SF3, EMC8, SYNC, SH3RF3, SREK1, PEX16, SPDL1, RPS18, RFC5, PKNOX2, ONECUT3, NET1, LTBP1, SAT2, PRG4, PEG10, ZIC2, PHTF1, UNC5B, SKOR1, TNC, SMARCC1, MCM4, SHMT1, GRID2IP, SURF4, ITPKC, KCTD10, GPR180, ABCD2, ARID1A, KPNB1, RPS13, RNF144A, CNKSR2, FAM43A, CSNK2A2IP, STOML1, TOMM22, RSPO2, ZBTB16, CRB3, AURKB, ERMP1, TRNAU1AP, PIEZO1, CA10, VWCE, BRAF, PHLDB3, RNF166, FADS1, UBE2T, STOX2, CENPF, FAT3, SPATA2L, NRM, UST, CEP72, CENPI, KIF14, DRG2, OSBPL2, RIN1, RGCC, TPM4, TNFRSF10C, SALL3, EFR3B, BTG2, ICA1L, MT3, PRTG, S1PR3, SLC25A20, ALCAM, PDZRN4, PLCH1, NACC2, IKBIP, FAS, STK36, USP15, TCOF1, NDUFAF6, THSD1, ELOVL2, SYT4, BRMS1L, DAPL1, RASGRF2, MICALL2, GNG11, OTUB2, EMC6, KNTC1, EIF4EBP2, AHI1, S100B, ZNF404, ATG4A, TMEM217, PRKCE, CDC45, CORO6, CIAO3, TTC14, CACNA1D, CRYAB, MALSU1, CDH2, COL4A6, COL22A1, MBNL3, PCDHGC4, GDF7, GPR63, PLP1, CBX2, KIF11, GRHL3, SESTD1, RPS6KB2, ELN, CAV1, RUMY4, MAMDC4, KNL1, PLEKHH2, NCAPG2, RPL37A, USP1, RNF182, RFC3, DEK, CNKSR3, SIRAL2, EDA2R, PLXNB2, SHCBP1, SOX21, LIN28B, GRIA3, FRMPD2, KAT2A, DTWD1, CEMIP2, ESPL1, IPPK, OPCML, FIGN, ARHGAP22, ISG15, CDHR1, GALNT10, TTK, PMP22, GATM, RAB32, ATG4D, SHISA3, MMS22L, FKBP5, SLC20A1, CYP3A43, PCDHGC5, POLE, PPM1H, POLD1, CDCA7, CDCA3, SUMO4, MEIS2, COL4A5, GMNC, RNF150, TUSC2, NELFE, HES1, ZNF226, SRSF5, SIRT7, PRPS2, SCG2, SFT2D1, MAD2L1, HNRNPUL1, ERCC6L, RPL26L1, NUF2, LAMA1, TMEM14B, ZNF622, SV2C, KHSRP, CCNA2, ARHGAP15, GNAL, HSF4, RSPO1, NALF1, PRR11, MAIP1, HGH1, EDN2, NMNAT3, MCUB, CGNL1, LEF1, SSR4, FGF3, EPB41L1, LEPROT, BARD1, TBK1, TNFRSF10B, FANCD2, SKP2, SLC7A1, TMEM200A, HMGB1, PMEL, GASK1B, POLA1, HSPG2, HSPA6, PEX11A, FUT9, GJC1, TRIP13, IGFBP5, TRIM71, EOMES, SSRP1, PRDM5, EDN1, DIPK1C, ABCG5, CTDP1, CACNG3, PHACTR1, PRDM8, PABIR2, MYL5, B3GALT6, CBL
Column: mmc3.xlsx-D56_05Gy_24h-gene_id

Paper: PMC11834077 (part 6 of 9)
